Paper: PMC7035760
Source: Rummagene, which extracts columns of genes from supplementary tables. Genes are given as human symbols even where the study used another organism, and not in the table's order.

Column: 12885_2020_Article_6600.nxml--mRNA
Caption: mRNAs with a possible impact on survival outcomes, resulting in 10 candidate pairs of **3**  Selected candidate mRNA-microRNA pairsadj. p-valueIL1R1INPP4BAPH1BCPEB4FAM214AKCNMA1MAN2B2THSD4
Genes (8): APH1B, MAN2B2, KCNMA1, INPP4B, ATOSA, THSD4, IL1R1, CPEB4
